Source: Rummagene, which extracts columns of genes from supplementary tables. Genes are given as human symbols even where the study used another organism, and not in the table's order.

Genes (38): FAM153A, PLCB1, PGM2, CDRT4, NPIPB15, TAPBP, GSTM3, CPO, MMP17, FAR2, APOA4, LDHC, TREH, WFDC2, RAI2, CLIC6, VNN1, TBC1D3, PCDHAC2, IFI44L, GPC3, ACSM1, GABRP, NOS2, RSRP1, NPHP3, AMN, CUBN, GUCY1A1, ERAP2, ID3, RENBP, PKN3, PTPRH, NCF2, CDC42EP5, RGPD1, IL33R
Column: 41586_2025_9884_MOESM5_ESM.xlsx-Table_4-gene

Genes (22): UGT2B4, GSTM1, AOX1, ADH4, UGT1A6, UGT1A4, FMO4, CYP2D6, ADH1B, ADH6, UGT2A2, CYP2C9, UGT2A1, GSTO2, CYP2C19, CYP2E1, FMO2, FMO3, CYP2A7, MGST3, GSTT2B, ALDH3B1
Column: 41586_2025_9884_MOESM6_ESM.pdf-2-Unnamed_6

Genes (5): VIM, ZEB1, SNAI1, TWIST1, SNAI2
Column: 41586_2025_9884_MOESM6_ESM.pdf-4-CDH1

Genes (14): METRNL, LDHC, CD36, GABRP, GPC3, FKBP7, ID3, PGM2, GSTM1, MMP17, IFI27, IL33R, VNN1, ACSM1
Column: 41586_2025_9884_MOESM6_ESM.pdf-5-APOA4_condition_l1

Genes (19): IL33R, CD36, PKN3, ACSM1, FAR2, ERAP2, ID3, PGM2, METRNL, TREH, LDHC, GSTM1, GABRP, GPC3, IFI27, VNN1, MMP17, FKBP7, TMPRSS2
Column: 41586_2025_9884_MOESM6_ESM.pdf-14-APOA4

Genes (11): CYP2C9, UGT2A3, UGT2B4, CYP2C8, FMO3, GSTA1, ADH6, CYP1A2, UGT1A9, UGT2B10, CYP3A4
Column: 41586_2025_9884_MOESM6_ESM.pdf-45-UGT1A6

Genes (8): MGST1, GSTO1, ALDH3A1, GSTA2, GSTM3, GSTM4, MGST2, ADH1B
Column: 41586_2025_9884_MOESM6_ESM.pdf-46-CYP2D6ADH1A

Genes (21): ALDH3A2, APOA1, CYP3A4, CYP1A2, SLC2A2, NNMT, GLS2, CYP2C9, LEF1, ARG1, BCHE, CES2, ADH4, HAL, CYP2C8, AXIN2, SAA2, ALDOB, TAT, SAA1, CRP
Column: 41586_2025_9884_MOESM6_ESM.pdf-50-CYP2E1

Genes (16): GLUL, ALB, CYP3A4, CYP2E1, HAL, SCD, FADS1, HNF1A, HNF4A, ABCB11, MAOA, CYP7A1, CYP1A2, CYP27A1, FASN, ABCC2
Column: 41586_2025_9884_MOESM6_ESM.pdf-88-Unnamed_0

Genes (11): CYP2E1, LEF1, ALDH3A2, ADH4, CYP2C8, TAT, CYP1A2, AXIN2, CES2, CYP2C9, BCHE
Column: 41586_2025_9884_MOESM6_ESM.pdf-96-GLUL

Genes (9): NNMT, APOA1, ARG1, GLS2, ALDOB, SLC2A2, SAA1, CRP, SAA2
Column: 41586_2025_9884_MOESM6_ESM.pdf-97-HAL

Genes (9): COL1A1, PDGFRB, TTR, GZMA, CD3D, ICAM2, COL3A1, DCN, KRT19
Column: 41586_2025_9884_MOESM16_ESM.xlsx-Extended_Data_Fig_5e-Unnamed_0; 41586_2025_9884_MOESM16_ESM.xlsx-Extended_Data_Fig_5e-Unnamed_8; 41586_2025_9884_MOESM16_ESM.xlsx-Extended_Data_Fig_5e-Unnamed_16

Genes (9): PDGFRA, ACAT2, CD68, ALB, TF, DES, COL1A2, CD79A, KDR
Column: 41586_2025_9884_MOESM16_ESM.xlsx-Extended_Data_Fig_5e-Unnamed_4; 41586_2025_9884_MOESM16_ESM.xlsx-Extended_Data_Fig_5e-Unnamed_12; 41586_2025_9884_MOESM16_ESM.xlsx-Extended_Data_Fig_5e-Unnamed_20

Genes (8): MYH11, COL1A1, MFAP4, RGS5, PDGFRA, COL3A1, LRAT, ACTA2
Column: 41586_2025_9884_MOESM16_ESM.xlsx-Extended_Data_Fig_5f-Unnamed_0; 41586_2025_9884_MOESM16_ESM.xlsx-Extended_Data_Fig_5f-Unnamed_7; 41586_2025_9884_MOESM16_ESM.xlsx-Extended_Data_Fig_5f-Unnamed_14

Genes (10): EPCAM, COL3A1, LRAT, MFAP4, RGS5, PDGFRA, THY1, MYH11, ACTA2, COL1A1
Column: 41586_2025_9884_MOESM17_ESM.xlsx-Extended_Data_Fig_6e-Unnamed_0; 41586_2025_9884_MOESM17_ESM.xlsx-Extended_Data_Fig_6e-Unnamed_5; 41586_2025_9884_MOESM17_ESM.xlsx-Extended_Data_Fig_6e-Unnamed_10

Paper: PMC12893922
